Paper: PMC12647646
Source: Rummagene, which extracts columns of genes from supplementary tables. Genes are given as human symbols even where the study used another organism, and not in the table's order.

Column: 41598_2025_Article_25766.nxml-Table_15-Gene_symbol
Genes (8): VPREB1 PARP1 MYB NUP88 TCF3 SMARCA4 CD19 CCND3
